Source: Rummagene, which extracts columns of genes from supplementary tables. Genes are given as human symbols even where the study used another organism, and not in the table's order.

Genes (8): MME ENO2 CD34 MITF PMEL SMN1 NCAM1 CD68
Column: pathol-2020-04-210.nxml--Unnamed_0
Caption: on sun-damaged elderly skin. Despite the immunohistochemical profile between ACN and AF/UPS partially overlap (**Tab. I**)  Immunohistochemical profile of ACN compared to other lesionsMITFCD10NSES100MelanAHMB45CD68SMADesminEMACKAE1/AE3FactorXIIIaCD34CD56

Paper: PMC8183354
